Paper: PMC12509814
Gene lists read by software from the paper's tables and supplementary files (Rummagene). Names were converted to human gene symbols, whatever the organism studied; row order is not kept.

Column: AMS-21-4-205243-s1.xlsx-Supplementary_Table_SII-Gene_Symbol
Genes (552): ABCB1, ABCC1, ABCG2, ABL1, ACE, ACE2, ADA, ADA2, ADAM17, ADIPOQ, ADRB2, AGER, AGT, AGTR1, AHR, AIF1, AIF1L, AKT1, ALB, ALK, ALOX5, ANXA1, APC, APOA1, APOB, APOE, APP, AR, ARPC1B, ATF2, ATF4, ATF6, ATG16L1, ATM, B2M, BAX, BCL2, BCL2L1, BDNF, BGLAP, BMP6, BRAF, BRCA1, BRCA2, BTK, BTNL2, C3, C4A, C5, C5AR1, CALCA, CALR, CAMP, CAPN5, CARD11, CARD8, CARD9, CASP1, CASP3, CASP8, CASP9, CAT, CAV1, CBS, CCK, CCL11, CCL17, CCL2, CCL20, CCL3, CCL4, CCL5, CCL7, CCL8, CCND1, CCR1, CCR2, CCR3, CCR5, CCR6, CD14, CD163, CD19, CD247, CD274, CD28, CD36, CD4, CD40, CD40LG, CD44, CD79A, CD80, CD86, CDH1, CDK4, CDKN1A, CDKN1B, CDKN2A, CDSN, CEBPB, CFTR, CHEK1, CHEK2, CHI3L1, CHUK, CIITA, CLEC7A, COMT, COX5A, CR2, CREB1, CREB3, CREB3L3, CREBBP, CREM, CRH, CRP, CSF1, CSF1R, CSF2, CSF3, CTLA4, CTNNB1, CTSG, CX3CR1, CXCL1, CXCL10, CXCL12, CXCL2, CXCL8, CXCL9, CXCR1, CXCR2, CXCR3, CXCR4, CYBA, CYBB, CYCS, CYP19A1, CYP2B6, CYP2C19, CYP2C9, CYP2D6, CYP3A4, CYSLTR1, DDIT3, DEFB4A, DPYD, DRD2, EDN1, EGF, EGFR, EGR1, EGR2, EGR3, EIF2AK2, EIF2AK3, ELANE, EP300, EPO, EPX, ERBB2, ERN1, ESR1, ESR2, F2, F2R, F2RL1, F3, F5, FAS, FASLG, FCGR2A, FCGR2B, FCGR3A, FGF2, FKBP5, FLG, FN1, FOS, FOXP3, FYN, GATA3, GCG, GCH1, GDF15, GH1, GHRL, GLA, GNAS, GSDMD, GSK3B, GSTP1, HAVCR2, HGF, HIF1A, HLA-A, HLA-B, HLA-C, HLA-DPB1, HLA-DQA1, HLA-DQB1, HLA-DRB1, HLA-G, HMGB1, HMGCR, HMOX1, HP, HRAS, HSF1, HSP90AA1, HSPA1A, HSPA4, HSPA5, HSPA8, HSPB1, HSPD1, HTR1A, HTR2A, IAH1, ICAM1, ICOS, IDO1, IER3, IFIH1, IFNA1, IFNA2, IFNA21, IFNA4, IFNA6, IFNAR1, IFNAR2, IFNAR2-IL10RB, IFNB1, IFNG, IFNGR1, IFNL3, IGF1, IGF1R, IKBKB, IKBKG, IL10, IL10RA, IL10RB, IL11, IL12A, IL12B, IL12RB1, IL12RB2, IL13, IL15, IL17A, IL17F, IL17RA, IL18, IL18R1, IL19, IL1A, IL1B, IL1R1, IL1RAPL2, IL1RN, IL2, IL21, IL21R, IL22, IL22RA2, IL23A, IL23R, IL2RA, IL2RB, IL2RG, IL3, IL33, IL36RN, IL37, IL4, IL4R, IL5, IL6, IL6R, IL6ST, IL7, IL7R, INAVA, INS, IRAK1, IRAK3, IRAK4, IREB2, IRF1, IRF3, IRF5, IRF7, IRGM, ITCH, ITGA4, ITGAL, ITGAM, ITGB2, JAK1, JAK2, JAK3, JUN, KCNJ11, KCNV2, KEAP1, KIT, KITLG, KNG1, KRAS, LBP, LCK, LDLR, LEP, LMNA, LPL, LRBA, LTA, LTF, LYN, MAF, MALT1, MAP2K1, MAP3K7, MAPK1, MAPK10, MAPK14, MAPK3, MAPK8, MAPKAPK2, MAPT, MBL2, MDM2, MECP2, MEFV, MET, MIF, MLH1, MMP1, MMP2, MMP3, MMP9, MPO, MTHFR, MTOR, MUC1, MVK, MYC, MYD88, NBN, NFAT5, NFE2L2, NFKB1, NFKB2, NFKBIA, NGF, NLRC4, NLRP1, NLRP12, NLRP2, NLRP3, NOD1, NOD2, NOS1, NOS2, NOS3, NOTCH1, NPPA, NPY, NQO1, NR1H2, NR1H3, NR1H4, NR1I2, NR3C1, NR4A2, NRAS, OPRM1, OSM, P2RX7, PAH, PARK7, PARP1, PCNA, PDCD1, PDE4A, PDGFRA, PGR, PI4KA, PIK3CA, PIK3CD, PIK3CG, PIK3R1, PLA2G2A, PLA2G4A, PLA2G6, PLA2G7, PLAU, PLCG1, PLCG2, PMP22, POMC, PPARA, PPARG, PRKACA, PRKCA, PRKCD, PRKCQ, PRKDC, PRKN, PRL, PRTN3, PSEN1, PSMB8, PSTPIP1, PTEN, PTGER2, PTGS1, PTGS2, PTPN11, PTPN2, PTPN22, PTPRC, PTX3, PYCARD, RAC1, RAD51, RAF1, RANBP2, RARA, RB1, REL, RELA, RELB, RET, RETN, RGS9BP, RHOA, RIGI, RIPK1, RIPK2, RNASE3, RUNX2, RXRA, RYR1, S100A8, S100A9, SAA1, SAMHD1, SCN4A, SELE, SELL, SELP, SERPINA1, SERPINC1, SERPINE1, SIRT1, SLC11A1, SLC19A1, SLC19A2, SLC19A3, SLC22A4, SLC2A1, SLC6A3, SLC6A4, SLPI, SMAD2, SMAD3, SMAD4, SNCA, SOCS1, SOCS3, SOD1, SOD2, SP1, SPAAR, SPINK5, SPP1, SQSTM1, SRC, SRF, SRFBP1, SST, STAT1, STAT2, STAT3, STAT4, STAT5A, STAT5B, STAT6, STING1, SYK, TAC1, TBK1, TBX21, TCIM, TEK, TF, TFRC, TGFB1, TGFB2, TH, THBD, THBS1, TICAM1, TIMP1, TLR1, TLR2, TLR3, TLR4, TLR5, TLR6, TLR7, TLR8, TLR9, TNF, TNFAIP3, TNFRSF1A, TNFRSF1B, TNFSF11, TP53, TP73, TPMT, TRAF3, TRAF3IP2, TRAF6, TREM1, TREX1, TRPC6, TRPV1, TSLP, TTC7A, TTN, TTR, TXN, TYK2, TYMS, UGT1A1, UGT2B7, VCAM1, VDR, VEGFA, VIP, VKORC1, VWF, WAS, XBP1, XDH, XIAP, ZAP70

Column: AMS-21-4-205243-s1.xlsx-Supplementary_Table_SIII-Gene
Genes (540): ABCB1, ABCC1, ABCG2, ABL1, ACE, ACE2, ADA, ADA2, ADAM17, ADIPOQ, ADRB2, AGER, AGT, AGTR1, AHR, AIF1, AIF1L, AKT1, ALB, ALK, ALOX5, ANXA1, APC, APOA1, APOB, APOE, APP, AR, ARPC1B, ATF2, ATF4, ATF6, ATG16L1, ATM, B2M, BAX, BCL2, BCL2L1, BDNF, BMP6, BRAF, BRCA1, BRCA2, BTK, BTNL2, C3, C5, C5AR1, CALCA, CALR, CAMP, CAPN5, CARD11, CARD8, CARD9, CASP1, CASP3, CASP8, CASP9, CAT, CAV1, CCK, CCL11, CCL17, CCL2, CCL20, CCL4, CCL5, CCL7, CCL8, CCND1, CCR1, CCR2, CCR3, CCR5, CCR6, CD14, CD163, CD19, CD247, CD274, CD28, CD36, CD4, CD40, CD40LG, CD44, CD79A, CD80, CD86, CDH1, CDK4, CDKN1A, CDKN1B, CDKN2A, CDSN, CEBPB, CFTR, CHEK1, CHEK2, CHI3L1, CHUK, CIITA, CLEC7A, COMT, COX5A, CR2, CREB1, CREB3, CREB3L3, CREBBP, CREM, CRH, CRP, CSF1, CSF1R, CSF2, CSF3, CTLA4, CTNNB1, CTSG, CX3CR1, CXCL1, CXCL10, CXCL12, CXCL2, CXCL8, CXCL9, CXCR1, CXCR2, CXCR3, CXCR4, CYBA, CYBB, CYCS, CYP19A1, CYP2B6, CYP2C19, CYP2C9, CYP2D6, CYP3A4, CYSLTR1, DDIT3, DPYD, DRD2, EDN1, EGF, EGFR, EGR1, EGR2, EGR3, EIF2AK2, EIF2AK3, ELANE, EP300, EPO, EPX, ERBB2, ERN1, ESR1, ESR2, F2, F2R, F2RL1, F3, F5, FAS, FASLG, FCGR2A, FCGR2B, FGF2, FKBP5, FLG, FN1, FOS, FOXP3, FYN, GATA3, GCG, GCH1, GDF15, GH1, GHRL, GLA, GNAS, GSDMD, GSK3B, GSTP1, HAVCR2, HGF, HIF1A, HLA-A, HLA-B, HLA-C, HLA-DPB1, HLA-DQA1, HLA-DQB1, HLA-G, HMGB1, HMGCR, HMOX1, HP, HRAS, HSF1, HSP90AA1, HSPA4, HSPA5, HSPA8, HSPB1, HSPD1, HTR1A, HTR2A, IAH1, ICAM1, ICOS, IDO1, IER3, IFIH1, IFNA1, IFNA2, IFNA21, IFNA4, IFNA6, IFNAR1, IFNAR2, IFNB1, IFNG, IFNGR1, IGF1, IGF1R, IKBKB, IKBKG, IL10, IL10RA, IL10RB, IL11, IL12A, IL12B, IL12RB1, IL12RB2, IL13, IL15, IL17A, IL17F, IL17RA, IL18, IL18R1, IL19, IL1A, IL1B, IL1R1, IL1RAPL2, IL1RN, IL2, IL21, IL21R, IL22, IL22RA2, IL23A, IL23R, IL2RA, IL2RB, IL2RG, IL3, IL33, IL36RN, IL37, IL4, IL4R, IL5, IL6, IL6R, IL6ST, IL7, IL7R, INAVA, INS, IRAK1, IRAK3, IRAK4, IREB2, IRF1, IRF3, IRF5, IRF7, IRGM, ITCH, ITGA4, ITGAL, ITGAM, ITGB2, JAK1, JAK2, JAK3, JUN, KCNJ11, KCNV2, KEAP1, KIT, KITLG, KNG1, KRAS, LBP, LCK, LDLR, LEP, LMNA, LPL, LRBA, LTA, LTF, LYN, MAF, MALT1, MAP2K1, MAP3K7, MAPK1, MAPK10, MAPK14, MAPK3, MAPK8, MAPKAPK2, MAPT, MBL2, MDM2, MECP2, MEFV, MET, MIF, MLH1, MMP1, MMP2, MMP3, MMP9, MPO, MTHFR, MTOR, MUC1, MVK, MYC, MYD88, NBN, NFAT5, NFE2L2, NFKB1, NFKB2, NFKBIA, NGF, NLRC4, NLRP1, NLRP12, NLRP2, NLRP3, NOD1, NOD2, NOS1, NOS2, NOS3, NOTCH1, NPPA, NPY, NQO1, NR1H2, NR1H3, NR1H4, NR1I2, NR3C1, NR4A2, NRAS, OPRM1, OSM, P2RX7, PAH, PARK7, PARP1, PCNA, PDCD1, PDE4A, PDGFRA, PGR, PI4KA, PIK3CA, PIK3CD, PIK3CG, PIK3R1, PLA2G2A, PLA2G4A, PLA2G6, PLA2G7, PLAU, PLCG1, PLCG2, PMP22, POMC, PPARA, PPARG, PRKACA, PRKCA, PRKCD, PRKCQ, PRKDC, PRKN, PRL, PRTN3, PSEN1, PSMB8, PSTPIP1, PTEN, PTGER2, PTGS1, PTGS2, PTPN11, PTPN2, PTPN22, PTPRC, PTX3, PYCARD, RAC1, RAD51, RAF1, RANBP2, RARA, RB1, REL, RELA, RELB, RET, RETN, RGS9BP, RHOA, RIGI, RIPK1, RIPK2, RNASE3, RUNX2, RXRA, RYR1, S100A8, S100A9, SAMHD1, SCN4A, SELE, SELL, SELP, SERPINA1, SERPINC1, SERPINE1, SIRT1, SLC11A1, SLC19A1, SLC19A2, SLC19A3, SLC22A4, SLC2A1, SLC6A3, SLC6A4, SLPI, SMAD2, SMAD3, SMAD4, SNCA, SOCS1, SOCS3, SOD1, SOD2, SP1, SPAAR, SPINK5, SPP1, SQSTM1, SRC, SRF, SRFBP1, SST, STAT1, STAT2, STAT3, STAT4, STAT5A, STAT5B, STAT6, STING1, SYK, TAC1, TBK1, TBX21, TCIM, TEK, TF, TFRC, TGFB1, TGFB2, TH, THBD, THBS1, TICAM1, TIMP1, TLR1, TLR2, TLR3, TLR4, TLR5, TLR6, TLR7, TLR8, TLR9, TNF, TNFAIP3, TNFRSF1A, TNFRSF1B, TNFSF11, TP53, TP73, TPMT, TRAF3, TRAF3IP2, TRAF6, TREM1, TREX1, TRPC6, TRPV1, TSLP, TTC7A, TTN, TTR, TXN, TYK2, TYMS, UGT1A1, VCAM1, VDR, VEGFA, VIP, VKORC1, VWF, WAS, XBP1, XDH, XIAP, ZAP70

Column: AMS-21-4-205243-s1.xlsx-Supplementary_Table_SV-probeID; AMS-21-4-205243-s1.xlsx-Supplementary_Table_SV-Gene
Genes (13): ARPC1B, C5, CD86, CHUK, F2RL1, FAS, FN1, GHRL, MAP2K1, NR4A2, TGFB2, TRPC6, TRPV1

Column: AMS-21-4-205243-s1.xlsx-Supplementary_Table_SVII-Outco_ID; AMS-21-4-205243-s1.xlsx-Supplementary_Table_SVII-Outco_Gene; AMS-21-4-205243-s1.xlsx-Supplementary_Table_SXIII-Gene
Genes (5): ARPC1B, CHUK, FAS, TRPC6, TRPV1

Column: AMS-21-4-205243-s1.xlsx-Supplementary_Table_SIX-Protein
Genes (70): ADA, ARTN, AXIN1, CCL11, CCL13, CCL19, CCL2, CCL20, CCL23, CCL25, CCL28, CCL4, CCL7, CCL8, CD244, CD274, CD40, CD5, CD6, CDCP1, CSF1, CST5, CX3CL1, CXCL1, CXCL10, CXCL11, CXCL5, CXCL6, CXCL9, DNER, FGF19, HGF, IFNG, IL10, IL10RB, IL12B, IL13, IL17A, IL17C, IL18, IL2, IL20RA, IL22RA1, IL2RB, IL4, IL5, IL6, IL7, KITLG, LIF, LIFR, LTA, MMP10, NGF, NRTN, NTF3, OSM, S100A12, SIRT2, SLAMF1, SULT1A1, TGFA, TNF, TNFRSF11B, TNFRSF9, TNFSF10, TNFSF11, TNFSF12, TNFSF14, TSLP

Column: AMS-21-4-205243-s1.xlsx-Supplementary_Table_SIX-hgncSymbol
Genes (91): ADA, ARTN, AXIN1, CASP8, CCL11, CCL13, CCL19, CCL2, CCL20, CCL23, CCL25, CCL28, CCL3, CCL4, CCL7, CCL8, CD244, CD274, CD40, CD5, CD6, CDCP1, CSF1, CST5, CX3CL1, CXCL1, CXCL10, CXCL11, CXCL5, CXCL6, CXCL8, CXCL9, DNER, EIF4EBP1, FGF19, FGF21, FGF23, FGF5, FLT3LG, GDNF, HGF, IFNG, IL10, IL10RA, IL10RB, IL12B, IL13, IL15RA, IL17A, IL17C, IL18, IL18R1, IL1A, IL2, IL20, IL20RA, IL22RA1, IL24, IL2RB, IL33, IL4, IL5, IL6, IL7, KITLG, LIF, LIFR, LTA, MMP1, MMP10, NGF, NRTN, NTF3, OSM, PLAU, S100A12, SIRT2, SLAMF1, STAMBP, SULT1A1, TGFA, TGFB1, TNF, TNFRSF11B, TNFRSF9, TNFSF10, TNFSF11, TNFSF12, TNFSF14, TSLP, VEGFA
